Source: Rummagene, which extracts columns of genes from supplementary tables. Genes are given as human symbols even where the study used another organism, and not in the table's order.

Genes (6): C4A, C7, C2, C6, C3, C5
Column: mmc2.xlsx-Supplementary_Table_2_Lignin-group; mmc2.xlsx-Supplementary_Table_4_Cellulose-group; mmc2.xlsx-S_table5_Hemicellulose-group

Paper: PMC11721213
